Source: Rummagene, which extracts columns of genes from supplementary tables. Genes are given as human symbols even where the study used another organism, and not in the table's order.

Genes (8): TFCP2, DSCAML1, MTMR11, SRGAP3, EXOSC9, METTL3, RSAD1, CEP20
Column: 41598_2025_Article_6786.nxml-Table_1-Gene_symbol

Genes (28): SLC12A7, NHS, PPP3CA, MTMR11, GDPD5, CEP20, RSAD1, NUP58, SRGAP3, CASKIN2, METTL3, FCHO2, UNC5B, PRMT8, RBM5, TFCP2, SLC44A1, DSCAML1, SORBS2, TBC1D1, ARHGAP21, SRCIN1, ITFG2, MED22, CLASP2, KCNH7, RSPH10B, EXOSC9
Column: 41598_2025_6786_MOESM2_ESM.xlsx-Table_S6-Unnamed_2

Paper: PMC12215730
